Paper: PMC8262355
Gene lists read by software from the paper's tables and supplementary files (Rummagene). Names were converted to human gene symbols, whatever the organism studied; row order is not kept.

Column: jciinsight-6-147617-s076.xlsx-all_alternative_splicing_events-genes
Caption: Supplemental Table 8
Genes (219): ABCC10, ABCC11, ABCC12, ACAA1, ACP1, ADAM15, ADIPOR1, AHCTF1, AKAP8L, AKR1A1, ANKZF1, AP3B1, APBB3, ARFGAP1, ARPC4, ATG7, ATOX1, ATP5PD, AUP1, CAPN8, CARD14, CATSPERB, CBX2, CBX3, CCDC14, CCM2, CCNL1, CD46, CEACAM6, CEP290, CETN3, CLINT1, CLK4, CMC2, CNBP, CPSF1, CRACR2B, CRELD2, CTBP1, CYC1, DDR1, DDX39A, DNAJC10, DNAJC9, DPM1, DTWD1, DYNC2I2, EEF1D, EIF3K, EIF4A2, EIF4EBP1, ELOVL1, ENOSF1, ENY2, ESRP1, ETFA, EWSR1, FAM193B, FAM3D, FGFR4, FNBP4, FRA10AC1, FUNDC2, GNAS, GOLGA2, GRB7, GSDMB, GTF2A2, GUK1, GUSB, H2AZ2, HADH, HERC4, HIKESHI, HMGB2, HNRNPA2B1, HNRNPC, HNRNPH1, HNRNPH3, HSPD1, HYI, IARS1, IL17RC, INF2, ITGB1BP1, KIF12, LGALS1, LMNA, LRPPRC, LTBP4, LUC7L3, MACROH2A1, MARK3, MBD4, MCCC1, MDH1, MFSD2A, MGAT1, MIPEP, MOK, MPHOSPH6, MRPL32, MRPL43, MRPL47, MTA3, MUC19, MYH9, NAGK, NANS, NCAPG2, NDUFAF2, NDUFAF5, NDUFS2, NOP56, NQO2, NRDC, NUP85, NVL, OCIAD2, PABPC1, PABPC4, PAN2, PAPOLA, PAXX, PCBP2, PDCD2, PDCD5, PDHA1, PHF14, PHYKPL, PIP, PKP4, PLCG1, PLXNB3, POLB, POLG, PPA2, PPIP5K2, PPP4R3B, PPRC1, PRDX5, PRKDC, PSMB3, PSMD7, PSME4, PTBP1, PTCD3, RAB10, RABGGTB, RAF1, RBCK1, RBM17, RBM6, RECQL4, REX1BD, RNF130, RPL10, RPL18, RPS21, RPS24, RPS5, RPS8, RSRC2, RSRP1, RUFY1, SCFD1, SCLT1, SCMH1, SDR39U1, SERHL2, SETD5, SF1, SF3B1, SFPQ, SGSM3, SHARPIN, SLC75A1, SLC9D1, SLIRP, SMDT1, SNRPA1, SPDEF, SPG7, SPINT1, SRP54, SRSF11, SRSF3, SRSF5, SRSF7, SSH3, SSR4, STRBP, STT3B, SYNRG, TENT2, THUMPD3, TJP2, TMEM106C, TMEM165, TMEM184A, TMEM248, TPM1, TRAM1, TRIT1, TROAP, TSLIG1, TTC6, TUSC3, TYMS, U2AF1, UBE2B, UBP1, USP39, VDAC2, VTI1B, WDR41, XPO1, ZC3H14, ZNF207

Column: jciinsight-6-147617-s074.xlsx-Sheet1-Unnamed_4
Caption: Supplemental Table 6
Genes (34): ANKRD17, ARID4B, ARMC8, ATXN7L1, CBX2, CDK13, DPP4, EFNB3, EWSR1, EYA3, GRIA4, HOXB3, HOXC11, JAG2, JPH1, KTN1, LCOR, LIN54, LTBP3, MAP4K3, MARK4, MED13, NFIX, PRRC2B, PUM2, SLC7A2, SLMAP, TAF4, THSD7A, TNRC6A, USP34, VLDLR, XPO4, ZFR
